Paper: PMC10202654 (part 1 of 2)
Source: Rummagene, which extracts columns of genes from supplementary tables. Genes are given as human symbols even where the study used another organism, and not in the table's order.

Column: mmc6.xlsx-KEGG_cancer_pathway-receptor-ligand
Caption: further investigated whether these samples contained mutations in proto-oncogenes annotated in the COSMIC database (**Table S5**)  Table S5. KEGG cancer pathway genes
Genes (39): FGF8 FGF19 FGF5 FLT3 PDGFRA HGF MET KIT FGF3 IGF1 FGF7 FGF21 IGF1R FGFR1 FGF22 EGF KITLG ERBB2 FGF16 FGFR4 FGF2 PDGFA FGF18 FLT3LG PDGFRB FGF6 FGF4 FGF23 PDGFB FGF1 FGF20 FGFR3 FGF17 FGF10 IGF2 FGFR2 TGFA FGF9 EGFR

Column: mmc6.xlsx-KEGG_cancer_pathway-Erk_signaling
Caption: further investigated whether these samples contained mutations in proto-oncogenes annotated in the COSMIC database (**Table S5**)  Table S5. KEGG cancer pathway genes
Genes (14): ARAF SOS2 RAF1 KRAS SOS1 MAP2K2 MAPK1 MAPK3 BRAF CCND1 HRAS MAP2K1 NRAS GRB2

Column: mmc6.xlsx-KEGG_cancer_pathway-PI3K_signaling
Caption: further investigated whether these samples contained mutations in proto-oncogenes annotated in the COSMIC database (**Table S5**)  Table S5. KEGG cancer pathway genes
Genes (19): NRAS SOS1 AKT1 MTOR HRAS PTEN FLT3LG FLT3 PIK3CB AKT3 SOS2 KRAS BAD GRB2 PIK3CA PIK3CD AKT2 RPS6KB1 RPS6KB2

Column: mmc6.xlsx-KEGG_cancer_pathway-other_Ras_signal
Caption: further investigated whether these samples contained mutations in proto-oncogenes annotated in the COSMIC database (**Table S5**)  Table S5. KEGG cancer pathway genes
Genes (14): RALB NRAS RALGDS RASSF5 EGFR KRAS SOS1 HRAS GRB2 EGF RASSF1 SOS2 RALA STK4

Column: mmc6.xlsx-KEGG_cancer_pathway-Wnt_signaling
Caption: further investigated whether these samples contained mutations in proto-oncogenes annotated in the COSMIC database (**Table S5**)  Table S5. KEGG cancer pathway genes
Genes (46): FZD2 TCF7L1 FZD4 LEF1 WNT9A APC WNT6 FRAT2 LRP6 WNT7A DVL1 LRP5 FRAT1 FZD7 TCF7 MYC FZD6 WNT8B WNT7B WNT2 CCND1 FZD8 WNT10B AXIN1 FZD9 FZD1 WNT5A AXIN2 WNT8A CTNNB1 FZD5 DVL3 FZD3 WNT3 WNT9B TCF7L2 WNT4 WNT2B DVL2 WNT3A GSK3B WNT10A WNT1 WNT16 WNT5B FZD10

Column: mmc6.xlsx-KEGG_cancer_pathway-Notch_signaling
Caption: further investigated whether these samples contained mutations in proto-oncogenes annotated in the COSMIC database (**Table S5**)  Table S5. KEGG cancer pathway genes
Genes (11): DLL1 JAG2 HEY1 HES1 NOTCH4 NOTCH2 JAG1 NOTCH3 DLL4 NOTCH1 DLL3

Column: mmc6.xlsx-KEGG_cancer_pathway-Hedgehog_signaling
Caption: further investigated whether these samples contained mutations in proto-oncogenes annotated in the COSMIC database (**Table S5**)  Table S5. KEGG cancer pathway genes
Genes (9): HHIP SMO PTCH1 GLI2 SHH GLI3 GLI1 PTCH2 SUFU

Column: mmc6.xlsx-KEGG_cancer_pathway-TGFb_signaling
Caption: further investigated whether these samples contained mutations in proto-oncogenes annotated in the COSMIC database (**Table S5**)  Table S5. KEGG cancer pathway genes
Genes (8): TGFB1 SMAD4 TGFB3 SMAD2 TGFBR2 TGFBR1 SMAD3 TGFB2

Column: mmc6.xlsx-KEGG_cancer_pathway-Jak_STAT_signaling
Caption: further investigated whether these samples contained mutations in proto-oncogenes annotated in the COSMIC database (**Table S5**)  Table S5. KEGG cancer pathway genes
Genes (45): STAT2 IL6R IL2RA IFNAR1 IL3 JAK3 IL5 STAT3 IFNGR1 STAT5A IL4R IL15RA IFNAR2 IL6ST EPOR STAT6 EPO STAT4 IL2RB JAK2 STAT1 IL2RG IL7R IL23A IL2 STAT5B IL15 IL7 PIM1 IFNA1 IL12A IL13 IFNG JAK1 CSF2RB IL23R IL4 IL12B IL12RB2 IL13RA1 IFNGR2 IL6 IL12RB1 IL5RA IL3RA

Column: mmc6.xlsx-KEGG_cancer_pathway-calcium_signaling
Caption: further investigated whether these samples contained mutations in proto-oncogenes annotated in the COSMIC database (**Table S5**)  Table S5. KEGG cancer pathway genes
Genes (17): CALM3 CAMK4 PLCG2 PRKCG CALM2 CAMK2D CAMK2G CAMK1 ELK1 CALM1 PRKCA PRKCB CAMK1G CAMK1D CAMK2A CAMK2B PLCG1

Column: mmc6.xlsx-KEGG_cancer_pathway-HIF_signaling
Caption: further investigated whether these samples contained mutations in proto-oncogenes annotated in the COSMIC database (**Table S5**)  Table S5. KEGG cancer pathway genes
Genes (9): PDGFB SLC2A1 HIF1A TGFA TGFB3 TGFB2 TGFB1 ARNT VEGFA

Column: mmc6.xlsx-KEGG_cancer_pathway-KEAP1-NRF_signaling
Caption: further investigated whether these samples contained mutations in proto-oncogenes annotated in the COSMIC database (**Table S5**)  Table S5. KEGG cancer pathway genes
Genes (24): MGST2 GSTT2B GSTO2 GSTM2 TXNRD1 GSTA2 GSTM4 GSTP1 MGST1 GSTA1 NQO1 GSTT2 GSTM3 GSTM1 NFE2L2 GSTA4 KEAP1 MGST3 GSTM5 GSTO1 GSTA3 HMOX1 GSTT1 GSTA5

Column: mmc6.xlsx-KEGG_cancer_pathway-cell_cycle_signaling
Caption: further investigated whether these samples contained mutations in proto-oncogenes annotated in the COSMIC database (**Table S5**)  Table S5. KEGG cancer pathway genes
Genes (23): CCND1 CDK6 CDKN2A CCNE2 SKP1 CDK2 CCNA1 CCNA2 CDKN1A CCNE1 RB1 E2F2 CCND2 CDK4 SKP2 CUL1 TP53 E2F3 MDM2 RBX1 E2F1 CDKN1B CCND3

Column: mmc6.xlsx-KEGG_cancer_pathway-apoptosis_signaling
Caption: further investigated whether these samples contained mutations in proto-oncogenes annotated in the COSMIC database (**Table S5**)  Table S5. KEGG cancer pathway genes
Genes (15): BBC3 BAX PMAIP1 BAK1 CYCS APPL1 BCL2L11 DCC APAF1 BCL2 CASP3 BAD BCL2L1 CASP9 CASP7

Column: mmc4.xlsx-Sarcomagenes_for_heatmap-p53_mutation
Caption: the gene expression profile and the presence of genetic mutations in p53 (Figure 3A, **Table S3**)  Table S3. Sarcoma genes for heatmap
Genes (279): SLC66A1 MSTO1 DLG4 FAP SUMF1 CUX2 RNF145 SHOC2 HNRNPDL SPTBN1 SFMBT2 GBA1 NOD1 C12orf76 TMEM59L NTNG2 ACAA1 PDLIM5 FASTKD4 CSRP1 IRAG1 JAGN1 ALDH16A1 TBC1D9 EMP2 TOMM5 NSMF IL17RB DUSP9 GRM4 PAPSS2 ERMAP PRRT1 ZNF692 SLC30A7 IL1RAP PITHD1 PERP ERBB2 SRF TNFRSF10B ATP8A2 PRDM1 ERLIN1 SSU72 CA11 GRIK3 ADGRA3 SORBS1 EIF4A3 CPT1C AUNIP ZNF516 SELENOI AP5Z1 SLC25A33 EFNB3 ZNF33B LRP1 HLA-E ESPN AOC3 SCAMP3 CTSA DNMBP MLKL ACTA2 SHISA2 ARHGAP18 STK10 ADA ILK CCDC137 EBP CDH22 KCNMB1 P2RX4 PPM1J TNFRSF10A RASL12 ASB2 XPNPEP1 KIAA0930 CCDC80 DNAJC8 RAB5IF UGDH ZNF512 SIGLEC11 TPD52L1 PTPN9 TMEM163 MYCN BEX3 ABRACL MSI1 BID FGFRL1 MACO1 ISYNA1 SMG6 JPH2 CDC42EP3 RAB40B ZFAND2A YKT6 CNDP2 KLF4 FBLIM1 ABI1 CALD1 C1orf174 MRPL4 TAF12 MSRB3 PCSK7 HSBP1 TGFB1I1 SHISA5 YBX2 MAP6D1 APEX2 SOX12 PNMA3 TRIM22 ZNF467 ZNF668 ELF1 MESP2 TEAD3 N4BP1 MYD88 ADGRG2 TYRO3 TLR4 APOL4 TSPAN11 ADD3 ATP6V1F MRPL13 SDK2 CDC42EP2 P4HTM PPP1R18 PAWR TMEM132A GPR162 ABCC2 TMEM231 RNF8 TPCN1 FERMT2 ACVR2B NFS1 RAPGEF1 BORCS7 WDFY2 DCN SLC24A3 TLE1 ARHGEF26 TAGLN CHST8 SLC9A1 DPYSL2 FLT3LG RECK SPINT2 CALHM2 NRSN2 DIP2B GBX2 PDLIM7 DLK2 DTNA C2 VASN LGR6 CNOT12 B4GALNT4 GNG7 CHD4 TP53 LTBP2 AHR CBLB CSNK2A1 C2CD4C SPEG DUS1L SLC3A2 PPP1R12A SERTAD2 IRX5 CTNS DIPK1B FBXL22 CCM2 STAMBP NAAA CORO1B GIMAP6 C17orf67 SWAP70 TPM2 SYNPO2 ZNF608 TMOD1 MFAP5 NEU1 ITM2B CASQ2 RASSF3 DHTKD1 FRMD4B MRPL44 RBPMS NANS FKBP1B EFNA3 SIRT7 SLMAP EPHA2 CAPRIN2 FLRT1 TSKS DPM2 MAP3K20 JTB CRHR1 ZMYND12 DAB2 FSTL1 TTLL4 ACTN1 AKR1C2 CES4A ACVRL1 CELSR2 GABARAPL2 DPYD SPATA18 CERS5 BLMH TSPAN2 ALDH1B1 FLNA ABHD14B PDZD4 BRI3BP LMOD1 ARAP1 B4GALT6 ANXA1 UBASH3B METRNL CFL2 DRC11 LSM10 TRIM8 KIAA0232 SCARA5 C8orf76 AJAP1 CIPC SVEP1 GGACT GNAI2 ARRB1 MYH11 RNF157 PPFIA3 MRC1 PRKAA2 DSTN FBN1 EEF1A1 PTP4A2 TGFBR2

Column: mmc3.xlsx-GSEA_gene_sets-KEGG_OXIDATIVE_PHOSPHORYLATION
Caption: MSCs, and this trend was further enhanced in p53Δ/Δ USTS (Figures 2L–2N and S1Q, **Table S2**)  Table S2. Gene sets used for GSEA
Genes (129): COX7A1 NDUFB10 TCIRG1 COX7A2L COX6A1 NDUFA1 ATP5F1A NDUFA10 ATP6V0C UQCR10 UQCRFS1 NDUFA8 ATP5MF COX6B2 ATP6V0A2 ATP6AP1 ATP5MC3 ATP6V1B1 MT-ND6 ATP5MC2 COXFA4 ATP6V0A4 ATP6V0A1 NDUFA2 UQCRB ATP6V1H ATP5MG ATP6V0E2 ATP6V0D2 ATP6V1G1 COX10 MT-ND2 COX4I2 SDHA UQCRQ COX6A2 NDUFV1 NDUFB7 ATP6V1F COX4I1 NDUFB2 NDUFC2 COX7B UQCRH NDUFS5 SDHC COX8C ATP6V1E1 MT-CO3 NDUFS8 NDUFC1 LHPP ATP6V1D ATP5PO NDUFV3 COX5B COX11 COXFA4L2 COX6C NDUFB6 NDUFS1 ATP6V1G2 NDUFB4 ATP6V1C1 NDUFA7 SDHB NDUFS4 UQCRC2 PPA2 NDUFA6 NDUFA11 NDUFA5 ATP6V1E2 ATP5ME NDUFB8 PPA1 COX17 MT-ND5 ATP6V1B2 COX15 ATP5F1E NDUFS3 ATP5F1B MT-ND4 CYC1 ATP6V0D1 ATP6V1A UQCRHL MT-CO1 ATP4A ATP5MC1 NDUFB1 MT-CYB MT-CO2 NDUFB3 ATP5PB UQCRC1 NDUFS2 MT-ND3 MT-ATP8 NDUFB5 COX7C COX6B1 MT-ND4L ATP4B MT-ND1 COX7A2 NDUFAB1 ATP5F1D COX8A ATP5PF NDUFV2 UQCR11 SDHD NDUFA9 ATP5PD ATP6V0E1 NDUFS6 ATP12A NDUFB9 MT-ATP6 ATP5F1C NDUFA3 ATP6V0B COX5A ATP6V1C2 ATP6V1G3 NDUFS7 COX7B2

Column: mmc3.xlsx-GSEA_gene_sets-BIOCARTA_CELLCYCLE_PATHWAY
Caption: MSCs, and this trend was further enhanced in p53Δ/Δ USTS (Figures 2L–2N and S1Q, **Table S2**)  Table S2. Gene sets used for GSEA
Genes (23): CDK6 CDK4 RBL1 CCND1 CDKN2C TFDP1 CDK2 CDC25A CCND3 CDK7 CCNH CCNE1 CCNA1 CDKN2B CDKN2D CDK1 RB1 CCND2 CDKN1A CCNB1 E2F1 CDKN1B CDKN2A

Column: mmc3.xlsx-MSC_markers-COMMON_MSC_MARKERS
Caption: MSCs, and this trend was further enhanced in p53Δ/Δ USTS (Figures 2L–2N and S1Q, **Table S2**)  Table S2. Gene sets used for GSEA
Genes (386): ADGRL2 VEZT ANGPT1 TGFB1I1 PLPP3 BMPR2 FAM114A1 TNFRSF19 MME PTGFR ENAH ENPP3 GNAI1 VASN MMP13 VEGFC GSTA4 PAPPA WLS RTN4RL1 GSTM2 ENPP4 EYA1 SLIT2 TAF9B WDR86 TMEM176A NID1 MTSS2 PDE7B FGFR2 PRRX1 CHRDL1 TMEM176B IRS1 ADCY2 NF1 COLEC12 LTBP1 LRP1 NRBP2 P2RY14 TCF7L2 MXRA8 MYL9 CDK14 DCBLD2 SORBS2 SULF1 SNED1 RBPMS EYA4 LTBP2 GAB1 GPM6B HMGCLL1 HEYL ANGPTL4 LIFR A2M LPP OLFML3 DDR2 ENPP5 SRPX RBPJ NCKAP1 PTPRD HOXA5 GPR50 GDPD2 ALPK1 BMP6 EPAS1 ZNF423 TEAD1 SYDE1 CALHM5 ITGA1 RND3 ABI3BP MMP14 FADS3 KALRN NPTN LBP NR1D2 CLDN1 PTPN13 PHEX STOX2 NYNRIN ESM1 ITGA11 FAM13A TCF7L1 BICC1 PALM2AKAP2 COL12A1 ERRFI1 FMO1 AS3MT UBR1 OSMR CDH2 LOXL1 RAB23 GNAO1 PRDX4 ADIPOQ SLC5A3 DENND2B LUZP1 FAH FMO2 TGFB3 LACC1 SCN1B CTSL LIMCH1 MDK EBF1 CNNM1 APLP2 SEMA5A GAS6 GGT5 GLI3 LOX CLU ALDH1A2 OBSL1 NFIB FLRT2 EPDR1 FAM20A CCN2 IGFBP3 SRPX2 PODNL1 NEDD4 GPX8 PDK4 PRKAA2 SVEP1 CHL1 SERPINE2 FRK TENT5A CCDC88A CSF1 DIPK1A ARHGAP42 CRIM1 GAA MRAS FAT1 FOXC1 PTH1R LPL DLC1 CTSK AGA RGS16 CBLN1 ASAH2 SEMA6D IMPACT CDH11 ADAMTS9 PRKG1 ID3 PLEKHH2 PAM MERTK EEPD1 RCN3 EGFR SLIT3 DAPK1 PPFIBP1 STK39 LIX1L PTCH1 ARRDC4 TLE2 ADAMTSL3 TSPAN17 ATP13A3 SIX1 CX3CL1 PTPN14 SH3D19 CLEC2D PTPRM C1S AR S1PR3 PLXNA2 SFRP1 FRMD6 ITGA9 CRTAP RAI14 DPEP1 ARHGEF9 ITGAV FGF7 GKAP1 PDGFRB DST CALD1 SFRP4 FBLN5 IGSF10 WIF1 SLC25A36 TMEM47 DACT1 BMP4 TPM1 SOCS2 CBR3 SLC16A2 SOCS3 NFAT5 PCOLCE ADGRF5 GLIS2 PAWR RBMS3 TLR4 SLC6A6 TTC39B STARD13 ROBO1 IL7 SGCD CSMD1 CLMP CDC42BPA P3H2 OLFML2B EBF3 PLA2R1 GPC4 GPX3 SOAT1 GREM1 NLRC5 IL34 TRARG1 IGFBP4 HOXC6 ISLR RSPO2 FHL2 MAOB CAMK2N1 CP TSPAN12 LAMC1 SLC26A7 EMP2 KNG1 STEAP4 ADH1A CXCL12 CXCL9 B3GALNT1 FAP ERLIN2 SYNGAP1 PTPRG PON3 PLAGL1 OGN SATB2 TGFBR3 PODN LAMA4 NICN1 GJA1 P2RX4 FXYD1 DSE EFEMP1 DLX5 COL8A1 VSNL1 FBN1 SLC38A6 HSPA13 GHR APOE MYO1B CLDN12 MEIS2 P3H4 LGALS3BP SLC27A6 CALU MAP4K3 PORCN CXCL14 AGT SH3PXD2A CFB AK3 SYNE2 MARCKS RSPO3 KCNIP3 DOCK6 APPL2 PDGFRA NRP2 VCAM1 PARVA MAP3K12 APP CYP1B1 OAT EFNA5 IL1R1 RRAS TNC SDC2 KIRREL1 IGFBP5 TSPAN6 HPGD BGN GRB14 ZBTB20 RUNX1 CD302 CFH NUAK1 FAT4 ZCCHC14 NLGN2 IBSP PALLD SETBP1 MMP11 TNS3 LDAF1 IFT43 LEPR SERINC1 SGCE ADAMTS2 MARK1 OLFML2A FGD6 DLG5 ANTXR1 CCN5 SPON1 POLK PHLDB2 ZNF260 PLXDC2 FAM174B NAV1 ABCA9 C6 LAMB1 FKBP9 PTCHD1 CTNND1 BMP5 ADAM12 RUNX2 MID2 DDIT4L SERPING1 EDNRA ETV1 MAGED1 SNX33 DOCK7 SNAI2 ZFHX4 NRP1

Column: mmc3.xlsx-Sarcoma_markers-CON
Caption: MSCs, and this trend was further enhanced in p53Δ/Δ USTS (Figures 2L–2N and S1Q, **Table S2**)  Table S2. Gene sets used for GSEA
Genes (476): SYAP1 ATG4C TOMM34 MRPL58 PSMA5 ASAP3 SEC61A1 HMGCL TATDN2 SLC10A3 SH3GL1 GRN ARL4C UBE2J2 C1orf159 MRPS2 DAGLB TWIST1 GBA1 TRMO UTP18 NPHP4 SLC38A7 CDC42 ODF2L FARSA ABCF1 PPIF RP9 SLC27A4 SNX8 GARS1 YBX1 ZNF622 ZNF598 SPG21 AIMP2 CPTP SSR1 PSMC2 PTP4A2 HSD17B10 ATP6V1C1 EEIG1 KDM1A COX19 PITHD1 EIF3B SLC52A2 UBE2D1 MAD2L2 LDLRAP1 S100A11 WDR46 PSMG3 ALG3 ANXA5 RNF19B YKT6 MYDGF PNP MALSU1 TSEN54 SLC31A1 RNASEH2A CCDC167 TOMM5 DFFB NARF EIF3I ABITRAM FASTKD4 EMC6 TRMU MESP2 NUDT1 INTS15 LYPLA2 CIZ1 RPF1 EFTUD2 AP5Z1 EIF4A3 SPATA2 DYNLL1 SHPK SLC25A33 ANAPC11 CLUH THOP1 BLVRA PARS2 TIMP2 ASCC2 ARMC6 PSMD14 SLC30A7 DDX31 PPP1R8 RALA CFAP184 ATP6V1F TOR2A CIB1 NFKBIE MRPL13 GET4 PSMA1 TP53RK UBA1 FLAD1 HTRA3 UBE2C SELENOF RNF8 DAP3 RABEPK NUP50 CARD19 HECTD3 SH3BGRL3 NFS1 ZDHHC18 PSMB2 CCM2 TUBB TMEM70 GNG5 C17orf67 APOO CYREN NTMT1 RUMY3 SEC13 ATAD3A MRPL4 MACO1 IRAK1 GPN2 ALG1 KIAA2013 NBDY MRM2 TPRA1 FAM219A ARFGAP1 C8orf76 NELFE TPMT SLC9A1 RRAGC DHDDS PPP1R18 STARD3 MRGBP CHCHD2 ECHDC1 SLC66A1 DNM1 PPIL6 FUCA2 HEXA P4HB SLC35B1 MCUB MTX1 CDC26 TK1 ZCCHC17 EFHD2 GLMN COPE PFDN2 EBP HROB GLE1 MORN2 ATP6V0B GNL2 ELOA TBPL1 ITGB3BP METTL23 C1orf174 MRTO4 EOLA2 TRPC4AP GPR157 TXLNA TMEM39B PSMB7 VAMP3 SIRT7 SGTA PRDM4 LSM8 ALG2 PPP1R3F RPN2 THAP3 AVPI1 SMIM12 AP1M1 CDK16 MICOS10 ALKBH3 IFI16 AKR1B1 BUD31 MAPKAP1 TIMM29 STARD3NL S100A10 DUSP14 CANT1 NOC2L TXNDC12 GLMP MCOLN1 FTSJ1 SLC35H1 SURF4 LIPC DERL1 LSM12 TMEM60 GOSR2 SEC61B IL10 DNTTIP2 PLEKHM1 CCDC137 RAB22A FHAD1 APEX2 NACC1 OSTF1 CTSA RAB5C UBL5 EPS15L1 SLC5A6 TXN ZNF267 POP7 AUNIP BCL10 TMEM222 SLC39A7 UXT MAGOH NRDC NCLN CHCHD3 PSMB6 RUMY4 KXD1 C1orf52 CTNS SLC35A2 RAD54L MPV17L2 XKR8 ARHGDIA DPP9 KTI12 RPF2 MRPS15 SUB1 RPUSD1 SSU72 SNRNP40 DUS1L USP36 ORC1 PSMD12 HOMER3 RIPK2 SLC25A19 PFN1 SNRPC MTA2 LSM10 DDOST CYB561 LRRC45 C1QBP TACO1 MED8 TRMT1 SMIM29 RFK YWHAB KDELR2 EBNA1BP2 SNF8 CYBC1 SCNM1 NRBF2 RELT TMEM250 BRMS1 OGFR MAPK13 YTHDF2 HSPA5 SRPRB EME1 LYAR ZFAND2A FKBP15 JMJD6 WIPI2 ADRM1 TIMM23 GLO1 RBL1 SDHB ABRACL ALYREF ERP44 SLC39A11 RAB42 RFC2 NUDC GET3 GIPC1 ILF2 KIAA0930 WDR81 SMKR1 RFX8 PAK1IP1 SNX14 VASN IFT25 NEU1 SLC39A1 C2 SLC38A12 RIDA RAE1 RAC1 GPATCH4 PSMD3 BMP2K DAP CACYBP CISD2 KRT10 COLGALT1 MTFR2 PI4K2A TSLIG1 B4GALT1 S1PR2 CAPZB TXNDC17 STX10 NANS MMP24OS CENPS DNAJC8 FAM32A WRAP73 COASY ATP6AP2 CIAO2A DDX27 AK2 CTSB SH3KBP1 DNAAF5 RAB5IF YRDC MIEN1 CAPZA1 CHEK2 STX18 PPP2R3C ZBTB17 TMEM234 COMMD9 TAF12 ARPC3 ARPC5L GPHRA FMNL1 PIGBOS1 RPA2 DNASE2 NAGPA PSMA7 CYB5R4 PPP1R11 HM13 URGCP-MRPS24 LSM4 EIF6 MUL1 COMMD8 GSS PPIH EOLA1 VCF2 SPSB1 ZMYND19 CHMP4B SOAT1 PPIA SLC35F6 RPA3 TMEM50A CMTM7 JTB NOL10 SLC25A39 RNF114 ATP6V1G1 LRRC59 SLC3A2 MSTO1 ANXA2 CLIC1 OAZ1 EXOSC3 HDGF S100A6 NRBP1 PIGT POLD2 MED19 KRTCAP2 CD300C METRNL RER1 TRIM27 STMP1 BLOC1S3 BLOC1S4 DNAJA1 RPN1 DDX56 SLC35E4 ACTR5 SCAMP3 SAP30BP NECAP2 G6PC3 GPATCH3 DNTTIP1 NSDHL RTCA DPM2 SRM TNIP2 OTULIN YARS1 WDR83OS E2F4 STX4 PRDX1 FADD GLA DPM1 BRAT1 CLCN7 GRPEL1 MED10 GSDME UBE2Q1 EIF2AK1 PLEKHM2 SZRD1 TAGLN2 TMEM208

Column: mmc3.xlsx-Sarcoma_markers-FIB
Caption: MSCs, and this trend was further enhanced in p53Δ/Δ USTS (Figures 2L–2N and S1Q, **Table S2**)  Table S2. Gene sets used for GSEA
Genes (427): MFAP5 ELF4 CAPN5 EHD4 KCNJ9 TBC1D12 PTPRG RAB35 BTBD19 UGDH LAMA4 GDI2 SCAMP2 S100A10 DOK1 SWAP70 ADGRG2 FYN PRG4 NCEH1 DAB2 CFAP161 GPR141 SIGLEC16 MAPK3 DENND1A ITGB5 CCDC170 PROCR CLEC14A TXNDC5 EPHA3 ALDH16A1 RNH1 RADIL NAIP ZNF385A RBMS1 TLR8 ZSCAN5A TBC1D23 SHOC2 DPP4 SAMD9 SPHK2 ZNF366 HSD3B7 PCOLCE2 RIMBP3 AKNAD1 TMEM109 WDR81 EFHD1 GLIPR2 FKBP9 ANXA4 RAB3IL1 LTBP2 GLYATL2 TSPAN14 RECK DDR2 ST3GAL5 ETDA UAP1 SIGLEC11 WNT10B HEG1 PCYOX1 SAMSN1 AP2A2 TRIM8 LRP1 FBXL14 TSKS LRRC8C AHNAK HCK CYFIP1 FRMD4B TNFSF13 SERPING1 ERLIN1 TMEM233 FBLN2 PID1 IGF2R ADAMTSL1 EMP1 LRRN4CL TEK SLCO2B1 LPCAT3 ARL6IP6 VRK3 ADGRD1 ASAP3 PLSCR4 PLAC9 SNX8 RHAG ITM2B CASP10 SLC31A2 RAB7B GIMAP8 EHD2 CD248 CORO2B LRRC8D ZNF479 NADK CREBL2 ANXA2 ADD3 JAK1 TLR4 TMEM106A R3HCC1L PRRX1 THY1 MARCHF1 CLEC3B MED15 MS4A6A RRBP1 DNM1 WNT2B RIOX2 CHEK2 PML TMTC1 DNMBP PLXNA1 PTPRH WWP1 CRACR2A VIM DCUN1D3 SELENOP ADAP2 SPTBN1 COPB1 SIGLEC1 ESCO2 HOXA7 RPH3AL RALB OSTF1 UBTD2 C6orf132 TRAM1 HSPA12B TBC1D16 ZFP36L2 PLXNC1 NHSL1 RNASE1 LIPA FHDC1 DENND10 S100A4 PRDM8 SEMA3C GIMAP5 GIMAP6 SPSB1 LIMA1 MCM10 CMKLR2 TGFBR2 HECTD3 GALM ENPP2 APBB1IP DPYD GYPC GRHL1 DCPH1 ADPGK UVRAG PI4K2A CMKLR1 FLRT2 CREB5 C3AR1 SLC8B1 AOX1 STAMBPL1 CARMIL1 SNX9 KLF4 OR5B2 IL2RA TCN2 PXN CBLB PLEKHM2 PDGFRL GUCY1B1 AHR SMPDL3A KLF6 IFNGR1 AP2A1 MS4A7 TRERF1 SGMS1 ATG7 ITPRIPL2 ARRB1 CNOT12 ARHGAP17 SNX21 IDH1 STAM LPAR1 CALCRL RNASE9 CCNJL FAM124B ZNF668 MAP3K3 ZNF584 SMIM14 DCN EVI5 NLRC4 MFSD1 ADAMTS2 SLC35B3 APPL2 ITPRIP SMG9 EPS8 NLRP3 TMEM236 C17orf58 CYBB SH2B3 CCIN DPYSL2 FLT3LG TAOK3 LILRB5 MYO7A FBN1 PDCD4 THSD1 MPEG1 KLF3 ITGAM LASP1 NOD1 IL13RA1 CARD6 PAPSS2 FAM3C BZW1 DLC1 SMAD3 HDAC7 CNDP2 CYSLTR1 TLCD2 RASGRP4 DENND2A FSTL1 OMD ARHGEF3 ANTXR2 NPHP4 PDE7A FES SERINC3 FLVCR2 PTGIS CYP3A5 TTC7A EPB41L3 TIAM1 HPS3 RB1 FGD2 CD34 CSF1R GFPT2 OR11H12 SASH1 GGCX ACVRL1 SH3KBP1 ARAP1 TXNIP RAB8B BLOC1S3 ZFPM2 TRIM35 ADAM17 VEGFC SH3BGRL3 ARHGAP18 MAN1A1 CCDC80 EMP3 TNS2 F13A1 RGS18 GPR34 CDC14A PGD MORC4 NRROS CALHM2 ADAMTSL4 HPGDS TIMP3 NRP1 CASS4 SLC9A9 ZMYND8 GALNT16 ADAMTSL5 EHD1 PHLDB1 RAP2B DTX2 UACA NECAP2 THEMIS2 SORBS3 SYNE3 CD200R1 ADAMTS5 ABCA9 SH3D19 ABI3BP EDEM2 LUZP1 GLYATL1 MRC1 CHST7 DBN1 LRP3 ANXA5 TSPAN4 CFH GPX8 SVEP1 SPRY1 ABCC2 STING1 LRRC25 VAMP3 CMTM3 TNFAIP2 TFPI TNXB IL10RA RNF13 BTN3A3 SLIT2 MYOF CPNE8 TMEM184A ACE F2R RNF24 DOCK9 EPN1 IFFO1 MGAT1 ADAM10 VSIG4 JDP2 C1S SAP30L ABCA10 TMEM269 CASP4 PDGFD TBC1D2B BCAT1 PRCP PITPNA ABCA6 CDR2L CSF1 LXN HIC1 MEDAG HS6ST1 NAAA TMEM150B RIN2 IL15RA FGF16 MOB3C SMG6 ANXA1 EPB41L2 TNFSF10 NCAM2 C1QTNF2 PRKD2 ZNF616 ITGBL1 TPCN1 WDFY2 SCARA5 KDELR1 FAP IGFBP6 PIK3CG PDGFRB RNPEP NAPA ARHGAP24 ERMAP SNX12 CDC42EP2 CEP112 MEIG1 ERGIC1 BMP1 LGMN PLPP3

Column: mmc3.xlsx-Sarcoma_markers-LIPO
Caption: MSCs, and this trend was further enhanced in p53Δ/Δ USTS (Figures 2L–2N and S1Q, **Table S2**)  Table S2. Gene sets used for GSEA
Genes (38): XPNPEP1 ZNF706 PPIF CHFR SIRAL1 ITM2B TSPAN14 APOL4 SLC9A1 SUFU MIER2 BANP GTF2E2 ADA ARMH3 GSC NECAP2 DHTKD1 GRAMD1A IFNAR1 CNDP2 OSTF1 GIMAP6 ARAP1 ACAA1 SMAP2 TRIM22 TBC1D9 B4GALT3 GNAI2 AKIRIN2 STK10 DGKZ HNRNPC MRPL44 MLKL DNAJC15 GGACT

Column: mmc3.xlsx-Sarcoma_markers-MYO
Caption: MSCs, and this trend was further enhanced in p53Δ/Δ USTS (Figures 2L–2N and S1Q, **Table S2**)  Table S2. Gene sets used for GSEA
Genes (460): SGIP1 RASL12 SH3BGRL DMPK ZNG1B CASZ1 INPP5A KLHL42 GDPD2 LDOC1 SLC8A1 FHL1 IGSF9B SYNM SGCA PDE1B PDZRN3 NAA30 KCNH2 HSPB2 TECPR2 NAV2 SPECC1 TNS1 FYCO1 PPP1R3B UBR1 TMEM245 FNBP1 C3orf70 ARPP19 PPP1R3E THSD4 CHML RASL11A NXPH3 APOOL C1orf226 RDH5 ZFP28 SGCB CACNB2 CSRP1 NHS TPD52L1 KCTD14 HSPB8 FAM13B CALD1 FHOD3 TINAGL1 DDX24 SERHL2 VASP MGARP CDKL1 MICAL1 PHC3 RBM14-RBM4 SORBS1 LRIG1 TEAD3 SLC25A12 MBNL1 PPP1R12B BECN1 AMOTL1 INPP5J GNAO1 ARLN CDIN1 CFL2 ASB2 LBR ANG BFSP1 ATL1 KLHDC2 SARM1 PTGES3L PRSS23 CEP70 CASQ2 STON1 ALPK3 B3GALNT2 RCOR3 FEM1B GNAL SMIM10 MTHFS POU2AF3 ABCB10 LPP LAMB2 NOS1AP C5orf24 AIG1 ITGB1BP2 DUSP19 DNAJC22 ITGA8 EHBP1L1 PTGES3L-AARSD1 STRN3 LYLDT1 GCNT4 MOAP1 SETMAR SLC25A23 GLS MAGI1 APBB1 GPR75 DMD KLHL30 KLHL23 NIBAN1 DBNDD2 TP53INP2 TLCD4 DENND2B DIPK2A MAP3K20 PRKAA2 FBLIM1 WDR1 CSPG4 MAP4 PPP1CB RNF180 ACTG2 MPP2 KLHL10 TRAF5 PDE5A ENTPD1 ENDOD1 KANK2 SPATA4 RASD2 TPM2 RAB27A NPNT EML2 MBNL2 RAB9B ZNF35 ENO2 VCL ADAM22 KCNMB1 KCNMA1 NPTN PPP1R12A SLC24A3 YWHAH MAMDC2 CAND2 SH3BGR COBLL1 ZNF793 MYADM ZCCHC18 TAGLN FBXO32 HSPA4L TGFB1I1 CELSR2 TTLL7 GNAZ SLC25A4 SYNPO2 SBSPON CCDC85C FAM181A AGBL5 PDE3A A2M DEUP1 SCRN3 KCNQ4 LRRC53 ZNF774 COX20 CCDC110 SOS2 TPPP DNAJB6 PCSK7 PPP2R2B GNPAT AKAP6 SNAP25 CBX7 TAF5L STAT5B FBXL22 ATG14 FILIP1L XK TRPC4 CIPC RNF150 TSHB NFASC PTBP2 DZIP1L SYNC C8orf88 UBE2G2 TBC1D1 KCTD15 RIMS3 LMOD1 SETD3 FAM184A FRY GALNT17 FAM13C VLDLR HERC2 TCEAL4 DAAM1 PCMTD1 TEP1 NEURL1B MFGE8 EDIL3 CSRP2 AOC3 KIAA1191 TMOD1 NPAS4 ZC3H12C CELF1 RAMP1 RPS6KA5 HSPB3 AKT3 HIGD1A FERMT2 ROCK1 PRKRA NEXN SEMA4B MYL6 MYEF2 TPM1 SRF SLC2A11 MPP3 CAPZA2 TUBB6 CAP2 DIXDC1 REEP2 CEP68 KLF7 DSTN GNB5 MYH11 MPL RBPMS WFDC2 PDE1C PIGS ST6GALNAC5 SYT2 SOX6 DMAC2L DDAH1 CALM1 ACTN1 CCDC81 CD46 PPP1R3C MAPK1IP1L CAMK1 ACTA2 GPR135 COL4A2 FAM177A1 CCDC51 DACT3 PLCB4 ZNF630 TRIM6 PRKAB2 CSPG5 MYOCD FBXO30 DPYSL3 SH3RF2 NCKAP1 GKAP1 RPRD1A CHURC1 ZNF620 CC2D2A EMILIN1 UNC45A SPEG MANBAL TMEM47 BCL2L2 MICAL3 LONRF2 SPAG16 MYRIP PNMA1 PCDH7 ARHGEF25 MPP7 STK38L HADH CPEB4 TTPA TSPAN15 JPH2 FOXN3 PPP1R14A LYNX1 ARIH2 TACC1 FAT3 AMIGO2 LRRFIP1 CCDC9B HACD1 TANC1 DORIP1 SPOP SYNJ2BP PGPEP1L RNF217 TTC7B PFKP CNN1 SAMD4A ADHFE1 METAP1 ROCK2 PLEKHG3 MTSS2 RASSF3 NECAB1 PDE4D TSSK4 ZNF219 LSM11 SLC51B KCNE4 MSRB1 ZNF852 LMO1 CDC42EP3 LARGE1 AOPEP CD9 ITPR1 TSPAN2 MAPK4 LAMA3 AKAP1 EBF4 CRTC3 CACNA1C MUS81 EOGT DOCK3 MAPKBP1 ITGA7 CAV2 FLNA SETBP1 JADE1 SLC38A1 YPEL1 PRKG1 PRELP DTNA SUN2 PALLD ATXN3 IRAG1 SREBF2 VPS13A DUSP3 POPDC1 ALDH1B1 AKAP5 ESYT2 CRYAB FPGT-TNNI3K ARHGEF17 SORT1 EGLN3 OSBPL10 SLC20A2 DYNLT3 DAND5 NTF3 TWSG1 GRIK5 LSMEM1 PDLIM3 LAMA5 ACTR1B PRKAG2 ILK HDAC11 STBD1 MSRB3 PLXNB1 C22orf39 RYR3 PDLIM7 ANXA6 SLMAP EPM2A AP3B2 METTL22 IDH2 MAOB ACTN4 SORBS2 PLXNA4 FZD6 TACC2 ARMCX4 NACC2 RBM38 DNAJB5 SRP9 BAG2 PDLIM5 NIPAL4 PRKD1 SVIL EGLN1 HSD17B6 CDS2 KCNS3 RBM24 PRUNE2 DEGS1 KANSL1L MCAM PELI2 TCEAL1 GOLGA8K PTTG2 TCEAL3 DGKG PAWR PGM5 NCS1 SNTA1 MYL9
